Paper: PMC8933915 (part 4 of 7)
Source: Rummagene, which extracts columns of genes from supplementary tables. Genes are given as human symbols even where the study used another organism, and not in the table's order.

Column: 12935_2022_2542_MOESM1_ESM.xlsx-MDA-GS_vs_MDA-CTR-Unnamed_1
Genes (1045): MRPL21 SSR1 EPAS1 EDEM1 TMEM92 ARHGAP42 ATP6V1F IFT140 RGMB PPIB CTSZ TAF10 CDT1 CHMP3 SEC63 LMAN2 CCNL2 SPX C16orf46 DNAJC3 SF3B2 HLA-E SLC16A1 ATP6V0A4 TCN2 MAMDC2 PITPNM1 MRPS27 SERTAD1 DCAF4 NOL6 CA5A PPP1R2 MBNL2 NOG INHBA THBS1 ALDH16A1 PCK2 LIN37 C19orf33 WSB2 CRELD1 PPM1B NABP1 MRPL54 RBM3 CETN2 MYEOV DBN1 TMEM268 GRAMD4 PLAAT3 R3HDM4 HSPA13 RGS2 UBE2E2 TMEM156 RIMOC1 ARFGAP3 SPC24 SLC52A2 MYOF TMEM171 MMP1 PACSIN2 TMEM71 ZCCHC7 SLC2A3 KRTAP2-3 LIMS1 PJA2 HEXA LRRC8A HK1 JUNB RAP2B NAGS PPP2R1A NOTCH2 SH3RF1 EGR1 CBLB MILR1 LYRM2 RHOBTB3 CDC42 MAP9 RNF126 GPR65 SPSB1 STAT2 OS9 TRUB2 TRAF1 SLC1A4 ORAI1 UBE2L6 OSTC GGT1 PPP1R3B OGT SLC43A1 KLF6 DDIT3 IGFBP6 DCP1A LNPEP ARPC1B TMEM39A ANXA6 MZT2B TBC1D2 FKBP2 LGALS3BP TAF5L SLC20A2 AK2 SGK1 UBE3B NEMP2 ALDH7A1 TGFB1I1 GYPC IL1A GALT SUN3 EVC RNF141 HYOU1 LMBR1L ING3 CREG1 RINL CLIC4 NUCB1 MCFD2 IGFBP7 MPI ROMO1 DAP MYO1B DXO FOSL2 MCCC2 MRPL48 STC1 PROSER2 POLDIP3 ARL16 ASS1 STAG2 FBXO8 FAM167A TMEM185B KRTAP4-8 ARMCX3 DUSP6 TIPARP DUSP11 TPP1 RAB36 STXBP3 LOX LURAP1L ESAM PYGB KCNK3 QTRT1 TMEM87B VEGFA SLC25A11 GSTM4 ENTPD7 KLF4 PPP1R15A TJP2 SLC25A45 EAF1 FNDC3B DOCK10 YIPF2 ZNF76 DGUOK CD164 FIBP DSG2 POLR2I CHST3 MTHFR EMP1 SPOCK1 CXCL2 EIF3G MNMIP1 SRP72 TNFAIP3 SEC61B BIK RNF31 CCND1 CHAC1 PPA2 IRAK2 NKX2-5 ADAMTS9 HEY1 EPHX1 ABLIM3 GNPDA1 RNF20 DKK1 USP11 ZFP64 ZBTB3 PLEKHO2 GGA2 ATG13 PIGM PODXL AGMAT MOK PLEKHF1 CHMP2A CPED1 ARSD SAT1 MXD1 NAXE B4GALT2 LRRC58 DOK4 ZNF655 PPTC7 ARHGEF18 CTSH NT5C ESM1 BNIP3 ZNF160 LAPTM5 GLYCTK ZDHHC17 PDE2A IER2 CXCL3 PAX8 CXCL1 STRIP2 FHL1 HIBADH PHYKPL NBPF15 IFI6 DNAJB9 GLIPR1 ARL6IP4 TAGLN2 MTIF2 USP4 RABL2B REPS2 CEACAM1 MAP3K7CL GALK2 ZNF277 ALOX5AP ECE1 PREB ASAH2B BCL6 COPA ACSL5 MFAP2 BCL7B WDR55 SUN1 HLA-A MKRN2 NEU1 PMAIP1 RNASEH2C ICE2 TES AREG SOD2 DRG1 MFSD8 RNF41 PLAUR LYRM7 TOP3A STK16 UPP1 GPI CDK10 RFTN1 MTHFD2 AP4M1 MYO9B C1orf198 FGF5 SAA1 NIPAL3 NSUN3 CHRNB1 UBA6 WSB1 PMVK TGM2 RPS6KA4 IL1B SLC4A5 HERC3 WARS2 NHERF2 BCLAF1 PLPP5 IFT172 SPATA20 PRXL2B TMEM87A MAF1 CGB7 BAMBI SLC2A1 TMCO6 SELL ZNF473 RAP1GAP2 LRRC20 IL6 RING1 PLXNA3 HSPBP1 RSPRY1 KRTAP4-11 CTSS ZFAND2A ZHX2 SNAI1 HDAC9 ORMDL2 ERRFI1 SNAPIN WARS1 SEC61A1 PABIR3 ATF6B SLU7 KRABD4 DMAP1 TRIB1 APEH TMEM116 CPA4 LTBR NUBP1 CMKLR2 PLCG2 NOCT WDR19 DDIT4 C1S MAP3K12 RWDD2B CYB561 ARFGAP2 RPS28 GALE HDAC11 SDSL BCKDK S100A2 STK4 RUSC2 ALPK2 NAALADL2 GPS2 RGS14 TCEA1 ITPRIP PELI2 RPGRIP1L RAB6A DNASE2 TNFSF15 SERPINE2 CALCA IL1RAP B2M CDC42SE1 IER5 NR1H2 CITED2 ID2 SHARPIN ITGAM PXMP4 PIM1 PRKCA FSD1L TAGLN RHOB C2orf42 ANXA3 PPP1CB ZNF593 QSOX1 ABLIM1 TIMP1 RGS3 MYO1C BHLHE40 CTSB GPR32 INSYN2B DCLK1 HSPA5 COX7B SASH1 DUSP3 MAFF PRDM11 PARP3 ADGRG1 ELP2 DGKA ATG14 NUCB2 FTH1 ENO1 PTPRJ FAM13B TMED4 SYS1 MAP2K7 PXDN COLGALT1 ST3GAL1 WDR36 TTPAL PNMA1 CLCN7 CD44 GSTO1 YPEL5 CDC42EP2 LCP1 POLD2 P3H4 AKAP12 SLC35D4 SELENOS PELI1 GALC VHL POGLUT1 EIF2S3 DNAJC14 RPUSD4 DEAF1 UBA1 DDX6 MAGT1 UBE2H AARS1 RRAS NBPF1 TENT5C SDF2L1 CARS1 KIF13B WDR54 ACOT2 CLIP4 SERPINA1 GRAMD1A MTHFSD TAX1BP3 FICD SLC2A14 GATD3 SEL1L POLR1D CORO2B ACOX1 IL4R LAGE3 HLA-B KCNK15 CACNA2D4 TPRA1 TGIF1 SQSTM1 CCL28 ZBTB43 MRPS24 FNIP1 TSC22D1 PVR LCN2 CSF2RA RUSF1 FPGS ZNF512 RNF113A PTX3 CSRNP1 LETMD1 CAVIN3 MANF C5orf22 IDH3G POLR3E CYB5D1 PDXK APLP2 APOC1 SFXN3 SEMA3C ICAM2 PLEK2 CDK5RAP3 SFXN2 MAN2C1 ASB1 SERP1 ESYT2 FBXO32 CCNT1 PLK2 DENND2B SURF4 CYTH2 ARNT LCA5L NAMPT PTEN AKR1C2 PROCR IL7R VDR ABCD4 KLHL18 GTPBP2 ABRAXAS1 MCL1 NBR1 RYBP MRPL9 OSBPL8 RIMKLB TM4SF19 SLC22A15 HP1BP3 TGFA CREBL2 ARL2BP STYK1 EPGN USP34 YPEL2 STARD3 MSLN SUMF2 ERN1 CTBP2 SNAPC2 SLC48A1 SLC35B1 DERL3 SELENOK PANX1 ATP13A3 RGL2 HINT2 FOSB CCDC85B RCAN1 CYTH1 AVEN AKR7A2 ECM1 GSTZ1 PDIA4 ATXN1 OSBP2 IPO5 NR4A2 ABTB2 OSBPL9 UBE3C CASP4 RAD9A CHST11 CD274 FAU ZBTB2 ZEB1 MB21D2 FBXW5 ZNF664 TMEM184A MEI1 TYW1 LGALS8 ACP1 ADK EPS15 MTMR3 HSD17B7 F2RL2 ABHD14A DUSP1 CFAP45 STING1 PQBP1 MFAP3 P4HB EXOSC5 C3 CALCOCO1 CTNNB1 PPDPF UFM1 FAXDC2 CCDC50 CEBPG COL6A2 ATG2A P2RX4 PARVA PDCD6 CD24 TPCN1 ZFP36 CDKN1C COG6 HAPLN3 ZNF419 DHX8 TAOK3 NUMA1 PTK2B FLCN IDH2 PARM1 NDRG1 MRPL4 EVA1A EIF4EBP1 PDLIM5 WDFY2 MAGEA10 CYB561D2 RAI14 GTF2H1 BECN1 PRSS3 CTSE DDRGK1 GFPT1 DNAJB5 SYBU MELTF SELENOM MMP3 ASL TINF2 BET1L CCDC88B ADAMTS6 BLZF1 CFB CALR PLXNA2 CDKN1A ANOS1 GRN VPS11 PRKRA UBALD2 MRNIP ARRDC1 ESS2 PTPRB BCL7A PGLS PTK6 LDAF1 TTC31 ROBO4 VGLL3 KDM5B SEC31A RNF19A MSRB2 DUSP10 ATP1A3 NRBF2 CHIC2 TMEM43 CDC42EP3 DUSP4 SLC3A2 GK HBP1 GABARAPL1 EIPR1 PYCR1 DELE1 LAMP1 TMEM234 SPRY4 RALGDS ACBD3 ELL2 ICAM1 GRB10 GMPPA GPT2 TUFT1 GNG12 RGL1 ADAMTS1 CGB8 EPHA4 PSORS1C1 ADGRG2 H6PD NEK7 FGD6 RNF181 RBCK1 LHPP HLA-C CDKL5 GBP3 ABCC3 POLE4 FSCN1 SERPINB8 RAB2B STX3 DLST PXDC1 SPOCD1 NFE2L1 PHLDA2 IPO4 SESN2 TCP11L2 ADAM17 IGFBP3 OAF PCED1A NMRAL1 FHIP1B GPS1 JUND LAMC2 DUSP5 DALRD3 HAS2 USP36 KLF2 ADM RABL2A SCD5 ATP6V1D TNFRSF9 STAT6 POU2F3 CLIC3 SLC25A39 FYN CTH ARRDC3 CCN2 GSTM3 RMP64 HSD17B8 DNTTIP1 ZNF394 PER2 GSN SRPX2 MYCBPAP CEMIP2 KIF5B PKM LAMB1 CRELD2 CCL20 BRK1 CDK2AP2 PLCXD1 PBRM1 CSF3 YDJC PARD6A FOS MAP1LC3B RAB33B FKBP14 IFI16 SEC13 NOP9 SH2D2A G0S2 DHX40 AGTRAP YAP1 EPCAM FERMT3 NFKBIZ AP1G2 SLC25A36 SEMA4B LAT2 OGFOD3 TM4SF1 LRRC46 CA5B ADAM15 SDC4 RNF144B PARP8 ACY1 PDK1 ETV3 KDM4C PGK1 GADD45A ERO1B MED29 HCLS1 DNPH1 FAM120AOS CLMP WLS EIF3F YIF1A VEPH1 MAPRE3 ANXA4 TPM4 NR3C1 CYP11A1 CDC42EP4 AKR1B1 HK2 SHANK2 SLC6A9 TOM1 AMIGO2 RPS25 TBC1D15 DRC8 CALB1 SLC2A6 SCAF11 PHPT1 RPL19 TMEM63A CFAP251 ZNF414 TMEM51 ANTXR2 SLC25A37 TRIM4 TRIB3 SMUG1 KRTAP2-2 S100A6 SLC25A26 TMEM260 KATNB1 CST3 PRKAR1A TMEM50B EFR3B NMD3 INHBE DNAJB11 BCKDHB SUMF1 DBNDD2 NFRKB SERPINB1 NRP1 MKX SEL1L3 ARHGEF2 ZNF528 TSPAN31 NMNAT2 JDP2 SRGN FANCI HERC1 MXRA7 CHCHD2 RIPK2 KRTAP2-4 PDIA3 B3GNT5 HSPA6 ZNF33B PTPN22 MRPL24 NECTIN3 RPS6KA2 LZTFL1 DMKN MACROH2A1 DNASE1L1 LRIG1 SSR4 ZNF335 VGLL4 SERPINE1 ANKRD1 SH3BP5 TSNAX ZNF574 CREBRF LONP1 ACP2 AURKAIP1 BORCS7 RAD52 ENC1 PLPP4 TPD52L2 PRKAB2 THSD4 AIP CLDN1 TP53 ZSCAN30 CLK4 SQOR SAT2 IRF9 TUBB6 POU2F2 TALDO1 TMED3 ID3 C18orf32 PTPRE DPPA3 MAVS GPAT2 C6orf89 ADAMTSL1 METTL1 NOB1 CIRBP TNPO1 ADTRP AHNAK2 MMP14 DET1 FAM86B2 FOXP1 STUB1 COQ4 PEF1 TGFBI SIL1 SLFN5 PLAT CLDN12 SLC35F6 SPCS3 HERPUD1 CD68 SEMA4C ARMC6 KRTAP2-1 HAPSTR1 HES7 CENATAC GNGT2 MLX FBXW11 FBXL2 DDOST VEZT DGKD JUN VCF1 IVD TSPAN1 CTSC PGPEP1 VPS35 KITLG TGFBR2 SNX12 CLN6 EIF2A DPYD MMP19 PDIA6 GLTP HES1 ETV7 AHNAK TREM1 SLC39A14 FKBP10 POLD4 TRIM2 STK40 HSP90B1 PTH1R MAN2B2 ZNF562 RNH1 IKBKB TRPC4AP ADAMTS17 RANBP2 GMPPB SRPK1 STEAP3 ME3 GPR183 HMOX1 HEXIM2 ATF3 ZNF326 CCDC74B CXCL8 SYT1 MRPL57 KAZN MAFK IFRD2 CYSTM1 FSTL3

Column: 12935_2022_2542_MOESM1_ESM.xlsx-MDA-GS_vs_MDA-CTR-Unnamed_7
Genes (707): ZNF644 SLC25A13 SPART STRAP TRAPPC12 HAT1 SMC2 MYCBP2 SLC46A3 CHD7 SCD IDI1 DPM3 PLK1 H1-2 TIAL1 NR2C2 LEF1 FZD6 PPARGC1B SDHA RHOT1 STXBP5 ORC3 NUP205 KMT2B ACSL3 CPAP SERTAD4 PXK ARV1 MRPL36 SYNCRIP DNAJA1 FZD3 TIMM21 ZFR CUBN NFATC3 CENPF ZNRF1 KLHL23 EXPH5 CDC26 ORM2 CCNB1 EIF5B WWC2 REPS1 MSMO1 SNRNP35 GTPBP4 GALNT7 LMBR1 PITRM1 ALG8 PREX1 ROBO1 SPA17 NEXN GPRIN1 POM121C DDHD1 QSER1 PRKACB FASN MANEA PLK4 CHD1 AS3MT MGME1 H4C3 R3HDM1 SCAF4 SMC5 R3HCC1L TMEM68 TAF5 ALMS1 CCSER2 NCOA6 NIF3L1 GNL2 FCHSD2 CRLF3 NIPBL PPIAL4A DENND2A PRR4 SNAP25 CHST4 DHX9 MRPL13 RHOU ACSM1 TMEM167A USP46 PSMA4 C5orf34 IQCH LRRC37A3 CEP192 ANKRD13C SLFN13 LST1 ANAPC7 SFTPA1 PTK2 PCNA FBH1 ABCB10 CCDC88A REV3L HCFC1 PCDH11X SREBF1 FEN1 MYBL1 LCOR PARN H2BC13 H4C5 PHF14 RIF1 TAS2R14 ATP2B4 FUS NFIC INTS6L PPRC1 SLCO4C1 HSPH1 DCAF10 C20orf96 PIK3R4 E2F2 PRRT1 CCNA2 STEAP1 WDR76 BLM TLE3 CES1 BPTF ATP23 EZH2 AMD1 RIDA ZNF618 DCAKD MSL1 TAF15 PACS1 ZDHHC14 BHMT PITX2 TRIM47 CREBBP GLI3 FDFT1 NLGN2 TBC1D12 OMA1 GUCY1B1 LMNB1 SEC16A FRRS1 SFPQ SUV39H2 TRA2B ZNF514 PRKD1 CELSR2 CCDC138 POLA1 PDCD2L RCN2 SLC16A10 WNK1 N4BP1 TRIM33 MYH15 PCNX3 PPME1 ARID4A TUBGCP4 RUMY2 TUT4 KIF21A ARHGAP11B DRAM2 PRR23C ZC3H14 EIF2AK4 PSRC1 SMARCA5 CRY1 USP9X GLCCI1 CDCA2 MAP2K5 TIMM50 CALML4 H4C8 GIN1 ANKRD36B CSE1L NMU UHRF1 CUL1 RFX7 AGGF1 NPRL3 FAM117B EEF1AKMT2 NEUROD1 CCDC83 ZNF197 PSMD3 MRGPRD PHTF1 ERBIN GPATCH4 ADAMTS3 RBM24 POLE2 SACS PPID VRK1 WWP1 NSD1 TRAPPC8 ZMYM4 CDHR3 RAD51C WDR17 SNRNP200 EME1 AEBP2 MAP4 RNF111 PUS7 DNAAF5 SNRNP40 INSIG1 ALG13 MINPP1 ENTREP3 USP24 PPP6R3 OXR1 TM2D3 CACHD1 OFD1 ITGB3BP PAXIP1 SLC10A5 GCA EMP2 SEC24A RBM14 DHRS13 DYNAP ZBED8 RCC2 CCDC146 SAP30L H3C1 PRSS12 PSMD1 PTPN3 SMNDC1 TBCK VCL PALLD BCLAF1 KTN1 PAK2 R3HDM2 KPNB1 ANLN TTPA ATP11A VSIG1 ETFDH H2BC14 SRSF11 RAB23 H4C2 VAV3 CHRNB4 TRMU PRPF39 ASTL ANP32D CCNB2 TPX2 STRADB RPS4Y1 NAIP KIF23 TRAPPC11 ITPRID2 PTPRF INTS2 LEMD3 NUP133 RRM2B NDUFB9 WFDC13 NCAPG2 DDX46 SAFB2 DHCR7 RIC8B STK3 ABHD3 CCT6A MASTL CRYZ ATP5MF DOCK1 EXT1 ATAD5 MCM8 PRKDC NCOA2 ARHGEF39 TUBD1 PRP4K TNRC6A TCERG1 EFR3A BMS1 SLC35A4 GRPR CUL3 H3C15 SMCHD1 DTNA FADS2 UBR1 UGT8 GTF2F2 RUMY3 PLCE1 EXOSC9 GPR135 RPAP3 AURKA FBXL17 SAFB GULP1 HLTF ZMYM2 CILK1 TBC1D31 TAS2R10 RMI1 KCTD3 EML6 DTL MCM10 PSME4 GKAP1 CPLANE1 SHPRH CDC25A SAMM50 POMT2 NUP155 DET1 H2BC11 ENG XRCC5 TTF2 CDC42BPA GYG2 H2AC14 SIX4 CEP78 CEP350 LTV1 PARP9 TMSB15A GMNN GPR157 ACAT2 EML5 ADORA1 ONECUT1 MELK TMEM126A HOXD3 H4C1 EEIG2 CNTRL TTYH3 LRRC37B GTSE1 SMC4 SQLE MYPN CHRNA5 GPR137 HPS3 LPIN1 STAU2 BCORL1 NTAQ1 CMIP RDH10 RBBP6 ATPSCKMT ABCE1 FBXO5 NSUN6 CDCA3 ANKRD36 HNRNPU P3H2 KMT2C NFIA BAZ1A TAS2R19 HNRNPA2B1 H2BC3 USP28 RUMY4 TIMM23 REP15 ESF1 E2F8 TSPO PGC DHX15 MPHOSPH8 NQO2 PIGU TMC4 ROCK1 TMEM138 CKS2 TMEM131 EIF4ENIF1 KIAA1328 METTL4 UTP18 KIF11 ANKRD17 LEO1 INTS13 TMOD1 CYP39A1 AP3B1 BCL9 GSK3B HSPA4L ABHD16B ZFAND4 MTCL2 NUP214 PHF20L1 NDUFA10 RALGPS2 TERF1 AVL9 KAT2B PANK2 PPP5C MTOR PRPF8 TBC1D1 DYNC2H1 DLGAP5 NSUN2 MFAP1 RUMY1 HMGB2 AGAP6 PRRC2A SLC12A2 ERMARD GALNT5 WASF1 POLE NDUFAF5 GPSM2 CISD1 ZNF718 HMMR RPS6KA1 PDE3B TRMT61B CTR9 CEP63 KIF18B EPB41L2 ATXN2 ATP6V1E2 LRP6 DIAPH1 PSMD7 GDPD1 FAT1 SPATS2L KIF20B MKI67 JPH1 MSANTD2 DCLRE1B AR SOS1 CDKN3 CDK13 MTERF3 SLC35F5 CCDC77 ELP1 PKN2 BRINP1 KCNIP3 BCL9L TENT4A DEFA3 EIF3F DRGX DNA2 H2AC15 TCF4 SVOP PDE4A ACYP1 H2BC9 MYB PDS5A GAPVD1 GAB1 H2AC13 MS4A4E KAT2A FNTB INPP5F ZDHHC6 TRMT10C ZNF652 HMGCR ATAD2 ETNK2 PPP2R5A UBE2V2 AGL BRIP1 SAMD1 TADA2B ITFG1 AFG2B C2orf69 MDN1 MAP3K1 WEE1 PTBP2 RBM45 UBR5 KIF15 PARP14 UBR3 C10orf88 SNRPD1 GLS FAM24B GXYLT2 UBN1 YEATS4 TAF2 PAK1 POM121 HMGCS1 PPP3CB DNAJC21 KLHDC3 SETD2 PLXDC2 LRBA ARFGEF1 PPP2R5D ZHX1 ZNF507 DEPDC1 PPIAL4F TASOR CFAP298 FSIP1 ATP11C ZNF106 RUVBL1 DPYSL2 CDK5RAP2 ATN1 NFYB FAM111B ZDHHC3 CDK2 DROSHA MAML1 TMEM165 CDC14B HTT RNF220 THRA DARS2 ACOT13 MAMLD1 UTRN MRPS9 BPGM CLSPN FIGN CHORDC1 SUZ12 H2AC4 SPAG5 CALHM2 OGA SRGAP3 CMTM8 PHLPP2 ZNF385A SNRPG MGST2 NUDT5 SKP2 APEX2 RTTN FBXO43 IRF6 MORC2 NPIPA3 TMEM184C DCAF6 COL12A1 STRN3 SNX5 SPRR1A CARD10 ZCCHC2 DEPDC1B NT5DC2 LSM14A C6orf136 TBC1D2B ACACA MAP7D3 CHD8 NHLRC2 ARHGEF10 GPC3 HELLS BAHCC1 YLPM1 PATL1 USP34 PHIP SCMH1 PDSS1 ARID4B ZNF462 MAP3K4 MCM3 MCM6 COL1A1 EDRF1 AGPAT4 GTF3C1 EIF4A3 NEK2 FOXM1 LRRCC1 VPS45 KIF1B RBPMS2 ANP32E CYP51A1 PHAX ASPM FAABTP PM20D2 CHAF1B ZCCHC14 PARP4 TARBP1 CHUK MTERF2 PDSS2 NUDT6 FAM91A1 TTC32 KIF14 APLP1 BCOR LONRF1 NKRF KRTAP5-5 HMGB3 PTPRG NEIL3 NFIB

Column: 12935_2022_2542_MOESM1_ESM.xlsx-MDA-GS_vs_MDA-CTR-Unnamed_13
Genes (1419): CHAC1 USP36 S100A6 PDLIM5 IFI16 TSC22D3 TBC1D15 SNX12 FOSL2 TIMM8A PPP1R2 LIPH STK17B SELENOM NME6 PARP3 NELFE TMEM185B LRIG1 TPD52 ALS2 RABGGTA ZNF674 CGB8 SERPINB7 HYCC1 C1S PITPNM1 LIMS1 HLA-F YAP1 EID3 C2orf68 QSOX1 CHMP2A HOXB9 AMOTL2 AKAP12 ASB1 UPP1 PAX8 AP5S1 SDSL NPC2 PLAUR MRPL9 CHURC1 KDM5B MRPS27 HLA-B MAP9 OGFOD3 YIPF4 OSER1 RNF31 DET1 BZW1 TRAM1 ZNF136 NIPAL3 CPPED1 SPOCD1 NSMCE1 SLC25A39 FHIP1B NECTIN3 AKR7A2 S100A16 CLIC4 PDXK ZNF655 CALCOCO1 FGD6 MCCC2 PRSS23 SETD7 ZBTB43 OSBPL8 AP4M1 RAB33B HIBADH NHERF2 REPIN1 CREBL2 RAD9A CCNG2 HSPA1B DPP7 TRIM4 CDK4 TJP2 ATOSB CCND1 ADK CCHCR1 BID CDKN1A UBE3B SERPINB8 BCKDHB TNFRSF10B HGS DAGLB SERPINB1 PGRMC1 CASD1 STXBP3 ALDH7A1 ROMO1 MDM2 P4HB DBNDD2 CDCP1 IL2RB EML2 SH3RF1 ZC3H12A SF3B1 TTC31 MAPRE3 CYSTM1 GDAP1 URGCP P3H4 PPA2 CD9 POLR1D RBM10 PLTP PGK1 ARMCX3 DDI2 ACP1 TPCN1 PDK1 CD22 PIM1 LDAF1 ZDHHC17 RAP2B DNAJC24 PQBP1 GOLT1B DDRGK1 NFE2L1 TOM1 MED29 PNMA1 TNFSF15 SSR4 RNF19B RGS14 CD164 STAG2 MRPS11 RNF41 TSPAN5 C3 MAP2K7 WDR45 OSTC CDC42SE1 CMKLR2 EPHA2 SLC43A3 ZFYVE26 SLC12A8 ERRFI1 LAGE3 STX5 MMP19 ADAM15 NR3C1 RTL8B DBN1 CA5B ZNF76 TIRAP NSUN4 HMBS IVD IFT172 BLZF1 SLC35D4 JMY STX3 VPS35 ARRDC3 CNP COL6A2 SH3BGRL3 ZNF678 MOB3A LCA5L CHST10 ATF3 MRPL49 EEF1B2 TRPC4AP CRABP2 NR4A2 IPO4 DUSP4 DHX8 INHBA CGB5 ENTPD7 NAGK TAGLN2 CLPB TCAIM TNFRSF9 KATNB1 TCN2 RALGDS DLST YDJC TBC1D23 ARHGEF9 MKNK1 LRRC20 SQOR PREB RUBCN CLMP B3GNT5 STK4 LAMB1 ZNF335 TOP3A CCDC9 MRPL4 HLA-C GTF2H1 UPF1 TMEM268 TPM4 EIF4EBP1 PLEKHA2 CTSS SHC1 PTX3 RABAC1 LIF EDN1 SPOUT1 MB21D2 ANXA3 HEXIM1 RGS3 RNF141 ARMCX5 TM4SF1 KRTAP4-8 CPA4 UBE2J1 MFGE8 MAN2C1 KIAA0513 SEL1L ELP2 CTBP2 ERAP1 MZT2A TMEM116 CSRP1 RGL2 RHOBTB3 RPL27A ETHE1 IKZF5 CASP4 RASL11A PTH1R TUBE1 HMOX1 RUSF1 ATP6V0A4 ARL6IP4 TUBB3 LAMP3 MSLN ASNS ST3GAL1 LTB4R NAGS SLC1A3 SDC4 SMUG1 PANX1 CALR SPRR2A PLEKHB2 ABLIM3 SELENBP1 GNG12 UBA6 NT5C MFAP3 ATF7IP ORMDL2 IGFBP6 SHARPIN PPP2R1A TMEM106C IGFBP7 NR1D2 STC1 DDOST CRIPT DNTTIP1 KISS1 LAMB3 DNAJB11 MAP3K12 MSTO1 KLF6 ABCD4 CREBRF NHEJ1 PLRG1 SLC48A1 HSBP1 NOL6 PNKP TP53 GRK6 C1QTNF6 ANTXR2 LNPEP TMEM106A MTIF2 RBM3 ELL2 EDEM1 IDH3G CCNB1IP1 MRPL54 LYRM2 UGP2 OSBP2 WDR36 LZTFL1 MVP PRKAR1A DUSP10 TCEA1 POLE4 ZNF503 CLCN7 RNF19A IL1B HEXA NOP53 STYK1 PTEN TENT5C ATG2A SPATA20 CLDN1 PFDN5 LAMC2 LRRC8A RGS2 ZNF473 MYL9 SAMD4A KLF2 TOM1L1 CETN2 NBR1 VGLL3 B4GALT2 PARVA APEH CHRNB1 CHIC2 CRCP OS9 ALDH3B1 GYPC RPL7A PTK2B RNH1 ZFP36 ZC3H8 CARS1 DGKD UBE2D4 STRIP2 HLA-A NAXE S100A2 HSD17B7 ASAH2B DNAJC3 MTHFSD TCP11L2 CXCL8 FOXP1 DAP NOG INHBE BDH2 NFKBIA TAX1BP3 SLC3A2 GABARAPL1 GRAMD4 WARS1 ESYT2 CYB561 AMIGO2 BCL6 IFI6 TMED9 TPRA1 EPAS1 PXDN SERTAD1 CD68 ATF6 LIN37 RETSAT ANKRD11 ARHGEF2 WDFY3 CDK2AP1 KRTAP2-3 CA5A PHLDA2 POU2F2 TRUB2 ATP6V1D ARHGAP40 CRISPLD2 MGAT1 PYCR1 PEX10 UBXN1 GPS2 DCP1A BLVRB DKK1 RPS2 RANBP2 PROSER2 CTNNB1 CDC42 ITGA2 EPHX1 XPO4 IVNS1ABP YPEL5 ID3 TRIM8 LTBR BMPER MSRB2 IGFBP1 MRPS24 ZNF664 MDK HSPA6 MANF MTHFR HK2 KRTAP2-1 MAGEA10 ADGRG1 GPS1 SEC31A LHPP ANOS1 SUMF2 UBE2H TMEM39A MKX IRAK2 GSTT2 SEL1L3 TMED5 PIGL DDX54 TGFA ENSA SLU7 CD2BP2 SAA1 TMEM230 ARL16 DUSP11 HSPA1A VDR P2RX4 OAZ1 SRPK1 UBE2B RIMKLB WDFY1 RAB27A NABP1 MANBAL FSCN1 HAPSTR1 PCK2 GPR108 IER2 USP15 NKX2-5 TMEM50B FNIP1 H6PD BECN1 RNF113A DUSP14 NR1H2 SRGN MFSD8 SPOCK1 RNF103-CHMP3 SYT1 SERPINA1 TMEM87B PDE2A OSBPL9 GNGT2 DGKA ZHX2 CHST11 HRH1 FAM86B2 TSPAN1 NEU1 EIF3D IL7R NBN SNAI2 ZNF574 SLC25A11 PMVK IGFBPL1 DSP SERPINE1 ADAMTSL1 TMED8 EVI2A TGIF1 ANKRD1 NDUFC1 DDIT4 NMD3 ICAM2 SEC61B FBXW11 CYTH2 RAD52 TNPO1 ACP2 CREB1 PER2 CRELD2 RPLP2 PRNP MAP3K7CL HDAC9 MALL SEC23B UBALD2 CDT1 CEACAM1 PMAIP1 F2RL2 PAIP2 ID2 PIGM FHL1 ENTPD5 SMAD7 SELENOS TALDO1 ARPC1B CLK4 TMEM263 AUNIP AIP DCAF4 AHNAK2 GLRX ANKRD37 EHD4 DXO DMKN NAPA EIF2S3 CXCL2 AKAP17A ABCA7 DNAJC4 TMEM43 PRDX4 SQSTM1 GLYCTK SFI1 TMEM71 CLIC3 STEAP3 PPM1B MED19 CFAP299 BLOC1S3 MCL1 FAM13B HSP90B1 TUSC2 TMEM87A FAM120AOS RPS28 SH3KBP1 RBCK1 MMP3 SNAPC5 RIMOC1 MMP1 NMRAL1 MXD4 GLIPR1 FBXL2 ZSCAN21 TMEM141 ZNF562 RWDD2B CDK5RAP3 NEK7 TMEM184A ADAM17 PLLP RCAN1 ICE2 ATG13 ADCY7 SGK1 RPLP0 CDC42EP2 WLS ELOB SSR1 ERN1 FKBP1A GBP3 RBM12 CLDN12 IPO5 ABHD2 RNASEH2A JUND GLB1L3 PTK6 NRP1 RNF181 MCFD2 IFT43 CHID1 SLC2A3 IL1A SASH1 ARFGAP2 STUB1 UBE3C ZHX3 FKBP2 C18orf32 ATP6V1G1 CYB561D2 CTH HCLS1 RAB2B ETS1 YPEL2 DERL2 DDX41 PPFIBP1 PCED1A VPS37C MYOF TNFAIP3 POLDIP3 SEMA3C TPI1 SLC43A1 SLC10A3 UFM1 GTPBP2 C12orf57 SPRING1 CYP11A1 TSSK3 GUSB EVC SLC2A14 DHX40 SFXN3 GPX4 GALC MTHFD1L ANKRD42 POLD4 PTPRJ VEZT FBXW10 SNAPC2 MED22 ACBD3 SLC25A37 BRK1 KITLG DUSP1 ANXA6 SLC20A2 EAF1 POGLUT1 L3MBTL2 PLCXD1 USP34 PLSCR3 MESD CBLB MAFK LETMD1 MROH1 LMBR1L TTPAL RNPEP MRPL21 NEDD4 UNC45A NME1 STOML2 CCRL2 PPDPF TAGLN LAPTM5 GSTZ1 ADAMTS9 CCDC80 RGL1 TAF5L AKAP10 SEC13 FN3KRP RNASEH2C ZNF414 GP1BB TMEM260 RMP64 ANXA1 SUN1 SNX1 NFIX ABHD14B CLP1 BORCS8 KAZN DUSP3 CLN6 FBXO32 TRIM2 MTHFD2 CHCHD2 ENC1 MAP1B ALPK2 PELI2 PRMT5 RFTN1 MAP1LC3B VIM HSD17B8 MILR1 USP11 NSF AREG MYCBPAP CD274 SCD5 CORO1A DOK4 SPSB1 HYOU1 FKBP15 LCN2 IL1RAP CCNT1 EPHA4 SGK3 ADM RGPD6 ICAM1 GPAT2 HDAC11 KDM4C HEY1 SLC25A36 DPYD PBRM1 INO80C DRG1 FANCI TIMP1 ATP13A3 PRXL2B CFAP251 CPED1 ECE1 SLC52A2 PKM CTSB KCNK15 TUFT1 POR GMPPB MELTF WARS2 HSPA13 NUBP1 SOD2 TMCC3 FBXW5 VPS72 ITPA SHMT2 EXOSC5 ZFPL1 WDR73 UCP2 CCN1 APPL1 PVR PNRC1 JUN POLD2 IGFBP3 CCN2 WDFY2 CDK10 JDP2 TAF10 GRN POLR3E EXOC7 FAU EPS8L2 CCDC174 SLC22A15 MAEA FSTL3 ITPRIP ALOX5AP PRKCA ANXA4 STAT6 KRTAP4-7 TGFBI CENATAC CKAP4 RPS6KA2 HLA-E RING1 SNAI1 TBC1D2 HAS2 TAOK3 GPR101 MAFF CLMB VGLL4 ZNF267 PTPN22 SHANK2 PLPP5 SIAE C5orf24 GGA2 HES7 FAM174B BCKDK TJAP1 HK1 FIBP SLC2A6 AKR1B1 MCRIP1 METTL1 HINT2 ZNF333 CD151 TMEM41B PHLDA1 TGFB1I1 MYEOV PGLS PDIA6 AK2 ZNF18 IL6 USP4 GSS HERC1 UBE2E2 MRPL48 PPIB CXCL3 SLC4A5 ME3 RPS6KA4 TRIB1 TMEM156 CHMP3 SERP1 CCDC122 TSNAX CDKL5 AHNAK IRF9 G0S2 ARSD MRPL57 NDUFV1 TMEM234 THOC6 FOSB KCNK3 RGMB CRELD1 DUSP6 ABCB8 AGMAT CPNE5 SLC39A14 TMCO6 ADTRP COG6 SRPX2 OSGIN1 PRKRA SERPINE2 ZMAT3 SF3B2 NT5C3A THBS1 VPS35L FGF5 NIPA1 ACY1 COG5 COPA NUCB2 TRIB3 ZNF33B ADGRG2 HERC3 HBP1 ECM1 ADAMTS1 SH3BP5 PKIG MRPL30 TRAF1 STK36 ADAMTS6 CDK2AP2 RNF144B DRC8 PSAP CREG1 CYB5D1 CHST3 PTPRB LINS1 LOX MXD1 ALDH6A1 PYGB SESN2 KRABD4 KLF4 STK40 CSRNP1 WSB1 AGTRAP ZFAT GMPPA ACBD4 BCLAF1 ABRAXAS1 TMEM171 HEATR6 NDUFAF3 CASP8 ETV3 NOP10 GNPDA1 ESM1 ZNF512 CCL28 MLX MPI BHLHE40 RAB36 PTPRE CAPZA2 LGALS3BP SLC35F6 UBE2D3 ERO1B GLTP PLEK2 VEGFA CSF3 TGFBR2 ASS1 SLC16A1 CXCL1 CORO2B YTHDC1 AP1G2 FYN RNF4 GPX1 MAMDC2 MYADM CTSO EIF2B2 ALDH2 PER1 CCL20 QTRT1 LAT2 SLC6A9 DNAJC11 DAPK3 ST8SIA2 PEF1 KAT5 TK1 C2orf42 BCL7B MRNIP UBE2L6 RRAS PHPT1 EPCAM YIPF2 ROBO4 CCDC50 ZNF277 GSN EPGN ALDH16A1 ABLIM1 GGT1 FTH1 HERPUD1 GPD2 CTSH NIBAN1 MAN2B2 AURKAIP1 MAF1 TSTD2 WDR19 TRAPPC5 RPUSD4 ZCCHC7 PARP8 NFKBIZ PRKAB2 INO80B SLAMF7 NKIRAS2 LURAP1L PLAAT3 RPL32 MAN2B1 DCLK1 ZNF593 ESS2 PSORS1C1 SIL1 NDRG1 HP1BP3 UBA52 CORO1B TMED7-TICAM2 UBA1 CST3 EEF2 LAMTOR1 SELENOW TMEM92 TES BAMBI BET1L GPR65 GALT SAT2 PELI1 WDR54 ARHGEF18 EVA1A NOB1 EIF3F ARFGAP3 SLFN5 CAPN1 ADPRM CSKMT DERL3 RHOB NAMPT ZNF394 STAT2 BNIP3 PGPEP1 CYTH1 PROCR CLK2 PLK2 SUMF1 DDX6 DNPH1 BOLA2B KCNQ3 AARS1 CALCA SELL TMEM51 SPC24 PSMD2 IFT140 TMEM182 R3HDM4 GADD45A LGMN EFR3B EIF3G DDIT3 INSYN2B ZNF326 STARD3 MCTP1 TGM2 MCAM TIPARP GSTM3 ALG5 NLE1 GSTO1 ZEB1 MOK MKRN2 ZNF160 CXXC5 SPX CDC42EP3 TNFRSF12A C1orf50 ORAI1 PDCD1LG2 NUP160 MXRA7 PXMP4 CEBPG MAPK6 MOSPD2 PABIR3 MEI1 TINF2 RETREG3 STK16 DMAP1 BORCS7 HSPA5 FLCN RABL2A CLIC2 RBM19 FNDC3B OAF SDF4 LZTR1 ZNF419 DNM2 ABTB2 MMP14 ATG14 GRAMD1A UTP25 VPS11 C19orf33 TYW1 ZFP64 NOTCH2 LGALS3 SLC39A11 KRTAP2-2 CFB DOCK10 ALG1 GPT2 PLD6 WDR55 SURF4 FICD CIRBP GOLGA4 NBPF15 C1orf198 FAXDC2 TPP1 RGPD8 TSC22D1 ID1 TREM1 PRSS3 PDCD6 AVEN GPR171 PDIA3 ING3 LONP1 PLAT ABCC3 ADAMTS17 CITED2 GPI SPRY4 RRP7A MTMR3 VCF1 IL4R ACSL5 RNF20 APP ARRDC1 ZFP36L1 MDM4 CCDC85B DYRK4 SH3TC2 KRTAP2-4 FKBP10 FPGS UBC NSUN3 EPS15 FRMD6 SLC35B1 CLU IMP4 ATXN1 TMEM67 EIF4A2 TMSB10 CGB2 MZT2B HES1 IER5 RFNG GPNMB NOCT ATP6V1F PTPN23 C6orf132 ZNF84 SHISA4 MYO9B RNF126 RPL13 METRNL CTSC EGR1 MACROH2A1 CD44 TFE3 DNAJB5 JUNB EMP1 RPL19 TBC1D22A COQ4 WWTR1 ARL2BP MICAL1 DNAJC14 CALM1 RBFA RAB6A DNASE1L1 SDF2L1 GTPBP1 MYO1C ZBTB2 PLEKHF1 NMNAT2 SCN9A EMC4 HAPLN3 CSF2RA CD24 RSPRY1 LMAN2 TMED4 LCP1 DNAJC10 AKAP1 RIPK2 ADRB2 PLCG2 CLIP4 STING1 RPS27L PARD6A PPP1CB MAVS FAM167A PODXL ANKUB1 NEMP2 NUCB1 NUMA1 GOSR2 DEPDC5 RUSC2 PFN1 MAP4K4 CAVIN3 KDM5A FKBP14 SYS1 MNMIP1 DNAJB9 ESAM VEPH1 DEAF1 ZNF358 RPS9 COLGALT1 TRIML2 ACOX1 RAI14 TPD52L2 DBNL PJA2 PARM1 HDAC6 SLC2A1 DFFA ZFAND2A GMFG ZNF721 UGDH KDM7A IFRD2 SUN3 BIK SPCS3 TSPAN31 SFXN2 SEC63 TUBB6 GALK2 CASP9 EIPR1 SCAND1 GATD3 PRKCH BACH1 SLC25A26 GFPT1 MYO1B ASL ARMC6 DUSP5 SLC1A4 SAA2 PSEN1 EIF2A APLP2 IDH2 PACSIN2 GPR183 AOX1 PHYKPL SLC25A45 DALRD3 OGT PRKCE ECSCR TRIM5 CAV1 NBPF19 MAGT1 LGALS8 FOS ABCC5 LATS2 INTS11 CTSZ SAT1 HSPBP1 CAPG NBPF1 APOC1 WDR48 FERMT3 PPP1R15A PXDC1 PDIA4

Column: 12935_2022_2542_MOESM1_ESM.xlsx-MDA-GS_vs_MDA-CTR-Unnamed_21
Genes (810): LEO1 PRRC2A ANLN PPME1 AGAP9 SREBF2 MALSU1 NEMF WEE1 ANKRD18A OR10P1 SNRPG GEN1 RARG NMU AEBP2 CDCA3 RBM25 RUMY4 AGL JPH1 H2AC14 TRMU FBN1 INTS13 ALMS1 CD2AP EMP2 ZBTB10 KRTAP5-5 KRTAP5-11 RIPOR1 CDK13 SNX5 TMEM138 H2BC13 PTPRF CENPF SRSF2 ORC3 ZNF385B FADS2 NFYB SCAF4 ANGPTL2 GPR75 CEP78 EIF4E POM121C PTBP2 SLC6A8 PATL1 TAS2R10 ELOC H2BC3 STRN3 MS4A4E NUP155 LMNB1 DOCK1 ITGB3BP ZC3H14 ANKRD36B CUL3 KIF20B TAS2R46 NUP214 ALG9 EIF5B MTRF1L E2F2 RUMY3 VPS54 BUB1B ATP10D ROCK1 NEK2 ONECUT1 LEF1 RBM12B SAMM50 MYH15 ABCB10 TUBD1 CFAP298 GPR135 CKS2 ARHGAP11B CMIP ILF2 BRCC3 SLC35A4 ZNF138 INTS9 MAML1 ATP5MF GGCT CRY1 DHX9 ATP23 RBM45 NCOA2 TRIM33 TENT4A HMGCS1 LRIF1 EXOSC10 SERTAD4 PXK EIF4A3 CDKN3 ACSM1 ADAMTSL5 GPR3 NEIL3 TMEM131 ZDHHC6 MYH10 CMTM8 MSMO1 NTAQ1 RTKN2 PDE4A HNRNPU SLC39A10 SAMD1 ATRNL1 CHD7 NSD1 CMC2 E2F8 CDCA8 PLK4 PHF20L1 OFD1 SELENOO ANAPC7 POLE2 NUF2 ZCCHC2 CEP192 BAZ1A SLC10A5 SQLE MINK1 FNTB ADORA1 H2AC13 LRRIQ3 LSM14A C6orf136 CCNB1 TLE3 NREP DHRS13 ZNRF1 DNM1 PALLD MDN1 UBR5 SLC35B3 MRPS9 C20orf96 RXYLT1 ANP32E CAPN2 RGPD3 ZNF780B PIK3R3 SYNE2 HELLS UBE4B RHOT1 SPAG1 ZMYM4 GLIS2 AGAP6 ACSL3 USP34 MYSM1 RBBP6 FASTKD3 KCTD3 VPS13A SLC25A13 MINPP1 WNK1 STXBP5 DCAF10 ASF1A TIMM23 PPRC1 ZNF514 OXR1 DNAJC21 GIN1 RAB23 BIRC6 MKI67 H2AC4 DIAPH1 MAPK9 SLC27A4 SMARCA5 ZNF106 STAT3 PHF2 C10orf88 H3C15 PARP9 PACS1 DEPDC1 RTTN MAP2K5 AS3MT ZNF652 MYBL1 UBE2V2 UBN1 AMD1 TBC1D1 SLCO4C1 GPATCH4 LRRC37A SKP2 CCDC34 TMEM165 PDS5A MAP3K1 ENTREP3 KPNB1 STAU2 TIMM21 MTOR N4BP1 FRRS1 HPS3 KAT2A CCDC7 SUZ12 P3H2 NFIC SOS1 CEP350 ATAD5 GUCY1B1 TRMT61B TRAPPC11 INTS6L PABPC4 SPART SAP30L RIDA SRSF4 ZNF462 SBNO1 H4C15 SLC22A5 MSL1 HNRNPA2B1 ZDHHC3 HMGB3 CCSER2 FEN1 LONRF1 VRK1 MANEA SLC27A5 TBC1D31 EDRF1 SNRNP40 ZNF107 CHUK PPP3CB USP46 CDK5RAP2 LEMD3 SNRNP35 PIGU SMC2 KMT2B BCOR CHRNA5 LCOR ATAD2 ATP11A HABP4 RBM14 PITX2 VWA8 ERBIN FAT1 OXCT2 NDC80 NPIPB8 CENPC TTC32 PPIL4 CYP51A1 TOP2B RUMY2 TMEM126A ATP11C DDX46 HSPE1 SACK1D PRCC NUDT6 AGPAT1 BRCA2 SAFB2 TRAPPC12 HSPA4L IARS2 GLS MYCBP2 H2AC16 USP24 H4C2 NUP205 MAP7D3 OMA1 CPLANE1 PPARGC1B CHD1 CHAF1A PPP2R5A PITRM1 FCHSD2 REV3L POMZP3 PSMD3 DHX15 ZNF644 APBB2 SPAG5 ANKRD17 BPTF EFCAB14 NSUN7 STK3 PDE8A USP9X LRBA RAD21 SMARCC2 SETD2 PDCD2L TIMM50 TM2D3 FAM111B PRRT1 LRP6 PLK1 AURKA POMT2 BPGM CHKA CILK1 SC5D SREBF1 HTT SCMH1 TBC1D12 UGT8 CEP55 NCOA6 SON FANCM KIAA1328 MCM10 GLI3 INSIG1 ANKRD52 KIF11 ZFAND4 AFG2B SLC25A27 PAXIP1 KLHL23 CLSPN CEP63 NPIPA7 WWC2 ENG FAM117B PPP2R5D NUP133 POLA1 AVL9 MSANTD2 FRA10AC1 ATXN2 TARBP1 FMC1-LUC7L2 A2ML1 SNAPC1 KIF15 RFX7 STEAP1 CISD1 H4C3 PLCE1 UHRF1 FIGN SDHA FBXL17 CCNA2 POLA2 SMIM8 PTPRG GTPBP4 ACYP1 ABHD17B ECHDC1 MCM8 PSMD1 NFIB ASPM UNC50 PHF14 CHRNB4 POLE ATXN7 ITFG1 NPRL3 NHLRC2 WASF1 ZNF197 RAD51C DICER1 NFATC3 ATP1B3 ZFR SIX4 ZCCHC14 PARP14 ACACA CENATAC PCNA TAF15 CCNK H2AC11 FDFT1 TMEM94 CCDC146 TAF5 DCAKD ZNG1F SCD ITPRID2 XRCC5 DCLRE1A EXPH5 PSMD7 PPP6R3 ZDHHC14 SYNCRIP SMCHD1 DCLRE1B DNAJA1 BCL9L PARG HCFC1 FZD6 R3HCC1L GPR63 GAPVD1 MAP3K4 ACOT13 SMC5 EIF2AK4 PRPF8 CDK2 MRPL13 PPP5C HMGN5 CYP39A1 QRICH1 GMNN CDC14B PDE3B NDUFAF5 SEC16A EPB41 WDR76 DARS2 GTF2E2 RUVBL1 NLGN2 H2BC9 DYNC2H1 H3C1 CNTRL SLC2A12 BCLAF1 MNS1 KLHDC3 CDC42BPA UTP18 CTR9 PRSS12 GALNT5 UBP1 DHCR7 ZNF718 KMT2C TP53TG3B EME1 TRA2B ATP2B4 MELK SPA17 CNOT11 ARID4B AGAP5 UBR3 SUPT6H TMEM184B TMSB15A RMI1 LMBRD2 GABRE TUBGCP4 TRAPPC8 LRRC37A3 H4C5 HMMR TASOR NSUN2 PARP4 GPR137 USP14 R3HDM1 EXOSC9 GTSE1 ZHX1 THOC2 BCL3 EFR3A NIPBL SUV39H2 TAS2R19 ROBO1 SPAST GSK3B GCA METTL4 KIF23 PRP4K HNRNPD NEXN FBH1 TTYH3 H2BC11 REPS1 TPX2 SMC4 DPM3 HMGB2 DMXL2 FZD3 CCT6A POM121 TIAL1 CKAP5 GRPR WWP1 GTF2F2 FBXO5 CDC25B BMS1 DCAF6 HSPH1 CEP76 HAT1 BRIP1 LYN SLFN13 SCAI UBR1 RBM24 UBE2L3 BCORL1 SAFB LCAT H4C1 HLTF TRIP11 MTERF3 DENND2A SENP3 PIK3R4 CCDC77 ZBED8 INTS2 BLM GRIK4 NSUN6 DYNAP CCDC138 FAABTP KDM1A C2orf69 CCDC88A C5orf34 ARFGEF1 CHAF1B PM20D2 TTPA TOMM70 ANKRD26 H4C14 AHCTF1 KIF18B EML5 BLMH IRF6 GALNT7 RCN2 DNAAF5 ZNF507 TTC27 H1-2 PARN BRAF PRPF39 MICU1 TBP TUT4 SNRPD1 PDSS1 ARID4A KIF21A MASTL GXYLT2 PSMA4 SCRN3 NUDCD1 DROSHA ANKRD13C ADNP NKRF NT5DC2 MCM6 CSF1 SMNDC1 TK2 ANKRD36 MBOAT1 ATP11B TBCK EEIG2 PPWD1 CUL1 UTRN KIFBP LTV1 PAK2 ETNK2 MMS22L CHORDC1 CPAP PTTG1 PCNX3 ARV1 FOXM1 CREBBP FASN EXT1 H2AC15 LRRC10 TAS2R14 TMEM245 PPID BKGD FBXO43 ANP32D ERCC6L2 TAF2 DET1 YLPM1 ASH1L CCNB2 MED13 ZNF385A BAZ2A MYB KAT2B NIF3L1 ZMYM2 GKAP1 MTERF2 TMEM184C ARHGEF10 KIF14 DDHD1 USP28 NQO2 LRRC37B RTF1 TMEM68 PRKDC COL12A1 EPB41L2 RNF111 CDCA2 ZNF618 CACHD1 MAGEA9B FOXJ2 EDC4 SHPRH TRMT10C CHD8 CRYZ HADH ATN1 H2AC19 GNPAT SLC35F5 SLAIN2 IDI1 KTN1 SPTBN1 DNA2 SF1 NFIA GAB1 MFAP1 MYO5A OGA RUMY1 MTCL2 CUBN PTPN3 NAIP RBPMS2 MRPL36 NCAPG2 PHAX AP3B1 STRAP PHTF1 DRAM2 SFPQ CSE1L PSME4 ADGRL1 RPGR RPAP3 DNTTIP2 KIAA1958 QSER1 ELMOD3 MCM3 ELP1 UCHL5 TCERG1 BRD10 SRSF11 SEC24A LRP8 H2BC14 MACF1 VPS45 LRRCC1 PHLPP2 CDHR3 TMEM108 EP400 H2AC17 HSDL2 DLGAP5 KNTC1 COL1A1 TTF2 RIC8B PAK1 CRLF3 SLC12A2 THUMPD3 GPSM2 TMEM265 HOXD3 EP300 SAR1B STRADB NR2C2 PKN2 TNRC6A MPZL2 FUS E2F5 MLLT11 KIF1B ABCE1 EZH2 EEF1AKMT2 IFT81 C18orf54 INPP5F PHIP SNRNP200 GDPD1 SLC30A9 H4C8 ALG8 ESF1 PPP1R12A

Column: 12935_2022_2542_MOESM1_ESM.xlsx-MCF-7-2DG_vs_MCF-7_CTR-Unnamed_1
Genes (12): MAN2A2 CEACAM5 TMEM229B CADPS2 SEL1L3 CHRM1 GPR37L1 TGFBI ARRDC4 TMPRSS13 AKR1C3 NRXN3

Column: 12935_2022_2542_MOESM1_ESM.xlsx-MCF-7-2DG_vs_MCF-7_CTR-Unnamed_7
Genes (14): ADORA1 PTPRG S100A7 HBA1 S100A8 GALNT14 TEX14 DYRK4 ID1 S100A9 SLC26A2 TTC31 CCDC88A S100A7A

Column: 12935_2022_2542_MOESM1_ESM.xlsx-MCF-7-2DG_vs_MCF-7_CTR-Unnamed_13
Genes (8): TGFBI EPB41L4A ARRDC4 CADPS2 NRXN3 TMC4 PRODH TMEM45B

Column: 12935_2022_2542_MOESM1_ESM.xlsx-MCF-7-2DG_vs_MCF-7_CTR-Unnamed_21
Genes (11): ID3 OGFRL1 S100A7A TEX14 RAB31 EPHA4 S100A9 S100A8 CFB S100A7 PTPN13

Column: 12935_2022_2542_MOESM1_ESM.xlsx-MCF-7-MET_vs_MCF-7_CTR-Unnamed_1
Genes (159): CAPN2 AKR1C1 NIPAL2 SAMD4A ATP2B4 KDM5B RAP1GAP DTNA ASS1 ANXA9 GABARAPL1 PDE9A PGM5 UCP2 PARP8 HDAC5 IL17RE SLC43A1 MBNL2 ATF4 ZFAND3 ZMAT3 NTN4 TSPAN31 PCK2 BAIAP2L1 FAM171B YPEL5 SLC49A4 CCNG1 LAMC1 PPFIBP2 RRAGD TMC4 PLEKHG1 CDKN1A CREB5 S100A14 NOA1 ABCC3 ASNS CYP1A1 NR1D1 FOXN3 IRF2BP2 LETMD1 LCP1 KLHL24 PCDH1 ATXN1 CREBRF BDKRB2 SLC35D2 EPHA4 OPTN ZNF277 BNIPL VEGFA UBE2H CLEC7A STC2 CHAC1 MXI1 FBXL2 SLC6A9 TCP11L2 PTK2 SBF2 ABRAXAS1 ZFAND1 RFX3 TMPRSS13 SLC6A16 PLXDC1 HMOX1 EPAS1 CHST11 CDKL2 KLF7 YPEL2 DRAM2 SLC25A27 HNMT RHOQ ASIC1 CEACAM5 PRSS8 CD44 ERICH2 JMY ELF5 OGA SESN2 SQSTM1 BTN2A2 PHGDH DDIT3 MR1 CAMLG CD55 BTG2 EID3 PCMTD1 GPNMB SEL1L3 SELENOP ST6GALNAC6 BTN3A2 VAT1 PLD1 CDON MAP1B UGT2B15 ENTPD1 DYRK1B SLC12A6 KDM7A ABCA12 ULBP1 ACSL1 PTCH1 BGN DSC2 DBP S100P GDF15 SESN1 AKR1C2 GPR137B CLIC4 KLHL36 TPP1 ZNF217 EDA2R PER3 CALCOCO1 AKR1C3 SLC7A11 NIBAN1 PSAT1 SPRY1 RBMS2 C14orf132 TPCN1 RAB29 NOVA1 PNRC1 TTC39B DDIT4 TMPRSS2 GSN R3HDM2 TP53INP1 GRIP1 HERPUD1 CEACAM6 LMBRD1 AGO4 NUPR1
